Gene lists read by software from the paper's tables and supplementary files (Rummagene). Names were converted to human gene symbols, whatever the organism studied; row order is not kept.

Genes (5): ACTA2, COL1A1, GAPDH, SMAD2, TIMP1
Column: biomolecules-14-00800.nxml-Table_1-Gene

Genes (19): ADRM1, AFG3L2, AIMP1, ANKFY1, DAP3, FUCA1, GMPPB, HIP1, HSPA14, KIF2A, KRT1, MTHFD2, MTX2, MYL9, PPM1G, PPP2R5E, RSL1D1, SLIRP, VAPA
Column: biomolecules-14-00800.nxml-Table_2-Gene_ID

Paper: PMC11274813
